Source: Rummagene, which extracts columns of genes from supplementary tables. Genes are given as human symbols even where the study used another organism, and not in the table's order.

Genes (8): ABCA12, ATP1A1, SLC5A9, RGPD2, PRAG1, SLC35A2, AKAP12, CIC
Column: jmedgenet-2020-106987.nxml--Gene
Caption: CFD family trios. Eight de novo variants (DNVs) were discovered in seven different trios (**table 1**)  Identification of de novo mutations in CFD triosATP1A1SGK223RGPD2SLC5A9SLC35A2ABCA12AKAP12CIC

Paper: PMC7895856
